Paper: PMC8027596
Gene lists read by software from the paper's tables and supplementary files (Rummagene). Names were converted to human gene symbols, whatever the organism studied; row order is not kept.

Column: 41386_2020_924_MOESM3_ESM.xlsx-DEG_in_neurons_Healthy_controls-Unnamed_0
Caption: Differential expression of genes in neurons
Genes (336): ABCA10, ABCA9, ACP5, ADAMTS10, ADAMTS15, ADPRHL1, AGT, ALDH1A1, ALX4, AMER3, ANGPT2, ANGPTL2, ANKH, ANKRD16, ANLN, APOL4, ARF1, ARHGAP20, ARHGAP26, ARHGAP28, ARK2N, ARL5B, ARSL, ASPN, ASTN1, ATOH8, ATP1A4, ATP2B3, ATPSCKMT, B3GALT2, B3GALT5, BAZ2A, BBX, BGN, BICC1, BMP3, BNC2, BPI, BRINP1, BRINP2, C14orf132, C17orf100, C1QL4, C1QTNF1, C1QTNF2, C4A, C4B, C7, CACNA1C, CACNA1D, CALB1, CALB2, CALCR, CALHM2, CASS4, CCDC134, CD70, CDYL, CENPA, CFH, CHST2, CLDN10, CLEC1A, CLSTN2, CNN3, COL14A1, COL15A1, COL16A1, COL1A2, COL25A1, COL3A1, COL6A3, COPZ2, CORIN, CPED1, CREBRF, CRH, CRISPLD2, CRYM, DACT1, DACT2, DCAF4L1, DCLK3, DCN, DCP2, DENND4C, DEPDC1, DESI2, DIAPH3, DNAJC22, DNHD1, DOK3, DPPA2, DR1, DUSP10, ECRG4, EDNRA, EEPD1, ELK4, ELL2, ELOA, EMCN, EMILIN1, ENG, ENPEP, EPSTI1, EXOC8, F2RL2, FAM163A, FAP, FBXL6, FBXO32, FGF12, FGF7, FH, FHL2, FIBIN, FLRT2, FMOD, FOXC2, FOXD1, FRZB, FSCN2, FSTL4, GABRG3, GALNT9, GAN, GAS2, GASK1A, GATA6, GDF10, GDPGP1, GEM, GGT5, GLT8D2, GNB4, GNRH2, GPER1, GPR35, GPR63, GPT, GRAMD1B, GRHL3, GRIK1, GRK4, GRM8, GSG1L, GUCY1A1, H1-3, HAS3, HDGFL1, HIC1, HOXA5, HOXB4, HOXB7, HOXB8, HOXC4, HOXD8, HPX, HS3ST1, HSPA12B, HYPK, IGF1, IGFBP5, INCENP, INHBA, INKA1, INSRR, ISLR, ITGA10, ITGA8, ITGB7, JCAD, JMY, KCND2, KCNE4, KCNK9, KCNMB2, KCTD3, KDM5C, KDM6A, KIAA1755, KIF18A, KIF23, KLHL24, KLHL28, KLRD1, LAMA2, LAMC3, LECT2, LUM, LVRN, MARCHF7, MGP, MPZL2, MRPL19, MTF2, MTRES1, MXRA5, MYOZ1, NAA25, NALCN, NDUFC2, NDUFV2, NEK2, NGF, NID2, NKX3-2, NR1D1, NUFIP2, NUPR1, OGN, OLFML1, OMD, OSER1, OSR1, OSR2, OTOG, OTULINL, OTX1, P4HA3, PAMR1, PCDHGB7, PCOLCE, PCSK1, PCSK9, PDGFRA, PDZRN4, PENK, PGM5, PHF3, PHLDB1, PIEZO2, PIGA, PIM3, PLCL1, PLXDC1, PLXNA4, POLR3H, POSTN, PPP1R15B, PRDM6, PRG4, PRKAA2, PROX1, PRPF38B, PRPH2, PRRX1, PRSS35, PTAR1, PTPRO, RBM15, REPS2, RERG, RFPL2, RHOJ, RICTOR, RLIM, RNF169, RNF207, RRM2B, RSPO3, SAMD9, SCN2B, SCUBE1, SEZ6, SGCD, SGK1, SIX2, SLC16A10, SLC27A4, SLC2A11, SLC4A4, SLC6A11, SLC7A14, SLITRK2, SNCAIP, SNX31, SP1, SP3, SPDYE21, SPMIP1, SRGN, SRRM1, STAG2, STIL, STK17B, SULT1E1, SVEP1, SVIL, SYCE1L, SYNPO2, SYT16, TAF1D, TBX15, TBX18, TGFB3, TGFBI, THAP1, TIGD1, TINCR, TMEM119, TMEM121, TMEM204, TMPRSS15, TMPRSS6, TNN, TNS2, TRAPPC14, TSHZ1, TTC36, TWIST1, UBE4B, UFL1, UHMK1, UPK3B, USP9X, VCPKMT, VIPR2, WDR97, WEE1, WNT5B, XPNPEP2, ZBED1, ZFHX3, ZKSCAN7, ZNF202, ZNF217, ZNF488, ZNF575, ZNF594, ZNF678, ZNF75A, ZNF780B, ZNF804A, ZNF90

Column: 41386_2020_924_MOESM3_ESM.xlsx-DEG_in_neurons_Healthy_controls-Symbol
Caption: Differential expression of genes in neurons
Genes (337): ABCA10, ABCA9, ACP5, ADAMTS10, ADAMTS15, ADPRHL1, AGT, ALDH1A1, ALX4, AMER3, ANGPT2, ANGPTL2, ANKH, ANKRD16, ANLN, APOL4, ARF1, ARHGAP20, ARHGAP26, ARHGAP28, ARK2N, ARL5B, ARSL, ASPN, ASTN1, ATOH8, ATP1A4, ATP2B3, ATPSCKMT, B3GALT2, B3GALT5, BAZ2A, BBX, BGN, BICC1, BMP3, BNC2, BPI, BRINP1, BRINP2, C14orf132, C17orf100, C1QL4, C1QTNF1, C1QTNF2, C4A, C4B, C7, CACNA1C, CACNA1D, CALB1, CALB2, CALCR, CALHM2, CASS4, CCDC134, CD70, CDYL, CENPA, CFH, CHST2, CLDN10, CLEC1A, CLSTN2, CNN3, COL14A1, COL15A1, COL16A1, COL1A2, COL25A1, COL3A1, COL6A3, COPZ2, CORIN, CPED1, CREBRF, CRH, CRISPLD2, CRYM, DACT1, DACT2, DCAF4L1, DCLK3, DCN, DCP2, DENND4C, DEPDC1, DESI2, DIAPH3, DNAJC22, DNHD1, DOK3, DPPA2, DR1, DUSP10, ECRG4, EDNRA, EEPD1, ELK4, ELL2, ELOA, EMCN, EMILIN1, ENG, ENPEP, EPSTI1, EXOC8, F2RL2, FAM163A, FAP, FBXL6, FBXO32, FGF12, FGF7, FH, FHL2, FIBIN, FLRT2, FMOD, FOXC2, FOXD1, FRZB, FSCN2, FSTL4, GABRG3, GALNT9, GAN, GAS2, GASK1A, GATA6, GDF10, GDPGP1, GEM, GGT5, GJC1, GLT8D2, GNB4, GNRH2, GPER1, GPR35, GPR63, GPT, GRAMD1B, GRHL3, GRIK1, GRK4, GRM8, GSG1L, GUCY1A1, H1-3, HAS3, HDGFL1, HIC1, HOXA5, HOXB4, HOXB7, HOXB8, HOXC4, HOXD8, HPX, HS3ST1, HSPA12B, HYPK, IGF1, IGFBP5, INCENP, INHBA, INKA1, INSRR, ISLR, ITGA10, ITGA8, ITGB7, JCAD, JMY, KCND2, KCNE4, KCNK9, KCNMB2, KCTD3, KDM5C, KDM6A, KIAA1755, KIF18A, KIF23, KLHL24, KLHL28, KLRD1, LAMA2, LAMC3, LECT2, LUM, LVRN, MGP, MPZL2, MRPL19, MTF2, MTRES1, MXRA5, MYOZ1, NAA25, NALCN, NDUFC2, NDUFV2, NEK2, NGF, NID2, NKX3-2, NR1D1, NUFIP2, NUPR1, OGN, OLFML1, OMD, OSER1, OSR1, OSR2, OTOG, OTULINL, OTX1, P4HA3, PAMR1, PCDHGB7, PCOLCE, PCSK1, PCSK9, PDGFRA, PDZRN4, PENK, PGM5, PHF3, PHLDB1, PIEZO2, PIGA, PIM3, PLCL1, PLXDC1, PLXNA4, POLR3H, POSTN, PPP1R15B, PRDM6, PRG4, PRKAA2, PROX1, PRPF38B, PRPH2, PRRX1, PRSS35, PTAR1, PTPRO, RBM15, REPS2, RERG, RFLNA, RFPL2, RHOJ, RICTOR, RLIM, RNF169, RNF207, RRM2B, RSPO3, SAMD9, SCN2B, SCUBE1, SEZ6, SGCD, SGK1, SIX2, SLC16A10, SLC27A4, SLC2A11, SLC4A4, SLC6A11, SLC7A14, SLITRK2, SNCAIP, SNX2, SNX31, SP1, SP3, SPDYE21, SRGN, SRRM1, STAG2, STIL, STK17B, SULT1E1, SVEP1, SVIL, SYCE1L, SYNPO2, SYT16, TAF1D, TBX15, TBX18, TGFB3, TGFBI, THAP1, TIGD1, TINCR, TMEM119, TMEM121, TMEM204, TMPRSS15, TMPRSS6, TNN, TNS2, TRAPPC14, TSHZ1, TTC36, TWIST1, UBE4B, UFL1, UHMK1, UPK3B, USP9X, VCPKMT, VIPR2, WDR97, WEE1, WNT5B, XPNPEP2, ZBED1, ZFHX3, ZKSCAN7, ZNF202, ZNF217, ZNF488, ZNF575, ZNF594, ZNF678, ZNF75A, ZNF780B, ZNF804A, ZNF90

Column: 41386_2020_924_MOESM3_ESM.xlsx-DEG_in_neurons_Healthy_controls-Symbol_mapped
Caption: Differential expression of genes in neurons
Genes (331): ABCA10, ABCA9, ACP5, ADAMTS10, ADAMTS15, ADPRHL1, AGT, ALDH1A1, ALX4, AMER3, ANGPT2, ANGPTL2, ANKH, ANKRD16, ANLN, APOL4, ARF1, ARHGAP20, ARHGAP26, ARHGAP28, ARK2N, ARL5B, ARSL, ASPN, ASTN1, ATOH8, ATP1A4, ATP2B3, ATPSCKMT, B3GALT2, B3GALT5, BAZ2A, BBX, BGN, BICC1, BMP3, BNC2, BPI, BRINP1, BRINP2, C14orf132, C17orf100, C1QL4, C1QTNF1, C1QTNF2, C4A, C4B, C7, CACNA1C, CACNA1D, CALB1, CALB2, CALCR, CALHM2, CASS4, CCDC134, CD70, CDYL, CENPA, CFH, CHST2, CLDN10, CLEC1A, CLSTN2, CNN3, COL14A1, COL15A1, COL16A1, COL1A2, COL25A1, COL3A1, COL6A3, COPZ2, CORIN, CPED1, CREBRF, CRH, CRISPLD2, CRYM, DACT1, DACT2, DCAF4L1, DCLK3, DCN, DCP2, DENND4C, DEPDC1, DESI2, DIAPH3, DNAJC22, DNHD1, DOK3, DPPA2, DR1, DUSP10, ECRG4, EDNRA, EEPD1, ELK4, ELL2, EMCN, EMILIN1, ENG, ENPEP, EPSTI1, EXOC8, F2RL2, FAM163A, FAP, FBXL6, FBXO32, FGF12, FGF7, FH, FHL2, FIBIN, FLRT2, FMOD, FOXC2, FOXD1, FRZB, FSCN2, FSTL4, GABRG3, GALNT9, GAN, GAS2, GASK1A, GATA6, GDF10, GDPGP1, GEM, GGT5, GLT8D2, GNB4, GNRH2, GPER1, GPR35, GPR63, GPT, GRAMD1B, GRHL3, GRIK1, GRK4, GRM8, GSG1L, GUCY1A1, H1-3, HAS3, HDGFL1, HIC1, HOXA5, HOXB4, HOXB7, HOXB8, HOXC4, HOXD8, HPX, HS3ST1, HSPA12B, HYPK, IGF1, IGFBP5, INCENP, INHBA, INKA1, INSRR, ISLR, ITGA10, ITGA8, ITGB7, JMY, KCND2, KCNE4, KCNK9, KCNMB2, KCTD3, KDM5C, KDM6A, KIAA1755, KIF18A, KIF23, KLHL24, KLHL28, KLRD1, LAMA2, LAMC3, LECT2, LUM, LVRN, MGP, MPZL2, MRPL19, MTF2, MTRES1, MXRA5, MYOZ1, NAA25, NALCN, NDUFC2, NDUFV2, NEK2, NGF, NID2, NKX3-2, NR1D1, NUFIP2, NUPR1, OGN, OLFML1, OMD, OSER1, OSR1, OSR2, OTOG, OTULINL, OTX1, P4HA3, PAMR1, PCDHGB7, PCOLCE, PCSK1, PCSK9, PDGFRA, PDZRN4, PENK, PGM5, PHF3, PHLDB1, PIEZO2, PIGA, PIM3, PLCL1, PLXDC1, PLXNA4, POLR3H, POSTN, PPP1R15B, PRDM6, PRG4, PRKAA2, PROX1, PRPF38B, PRPH2, PRRX1, PRSS35, PTAR1, PTPRO, RBM15, REPS2, RERG, RFPL2, RHOJ, RICTOR, RLIM, RNF169, RNF207, RRM2B, RSPO3, SAMD9, SCN2B, SCUBE1, SEZ6, SGCD, SGK1, SIX2, SLC16A10, SLC27A4, SLC2A11, SLC4A4, SLC6A11, SLC7A14, SLITRK2, SNCAIP, SNX31, SP1, SP3, SRGN, SRRM1, STAG2, STIL, STK17B, SULT1E1, SVEP1, SVIL, SYCE1L, SYNPO2, SYT16, TAF1D, TBX15, TBX18, TGFB3, TGFBI, THAP1, TIGD1, TINCR, TMEM119, TMEM121, TMEM204, TMPRSS15, TMPRSS6, TNN, TNS2, TRAPPC14, TSHZ1, TTC36, TWIST1, UBE4B, UFL1, UHMK1, UPK3B, USP9X, VCPKMT, VIPR2, WDR97, WEE1, WNT5B, XPNPEP2, ZBED1, ZFHX3, ZKSCAN7, ZNF202, ZNF217, ZNF488, ZNF575, ZNF594, ZNF678, ZNF75A, ZNF780B, ZNF804A, ZNF90

Column: 41386_2020_924_MOESM4_ESM.docx-0-Unnamed_0; 41386_2020_924_MOESM4_ESM.docx-0-Unnamed_1
Caption: Concordance of DEGs with SCZ gene expression studies
Genes (20): AGT, ALDH1A1, ARK2N, BBX, BRINP2, CALB1, COL16A1, CREBRF, DCP2, ELK4, HS3ST1, HSPA12B, IGF1, ISLR, JMY, NUFIP2, PPP1R15B, SLC27A4, SLC2A11, SLC6A11

Column: 41386_2020_924_MOESM4_ESM.docx-1-Unnamed_0; 41386_2020_924_MOESM4_ESM.docx-1-Unnamed_1
Caption: Concordance of DEGs with SCZ gene expression studies
Genes (6): CNN3, CREBRF, CRYM, DENND4C, KCTD3, KLHL28
